Source: Rummagene, which extracts columns of genes from supplementary tables. Genes are given as human symbols even where the study used another organism, and not in the table's order.

Genes (5): CDH23 CLRN1 MYO7A PCDH15 USH2A
Column: v1.xml-Table_1-Gene

Genes (8): ADGRV1 CDH23 CLRN1 PCDH15 USH1C USH1G USH2A WHRN
Column: v1.xml-Table_2-Category

Genes (9): ADGRV1 CDH23 CLRN1 MYO7A PCDH15 USH1C USH1G USH2A WHRN
Column: v1.xml-Table_2-Locus

Paper: PMC12353266
